Gene lists read by software from the paper's tables and supplementary files (Rummagene). Names were converted to human gene symbols, whatever the organism studied; row order is not kept.

Genes (30): ABCC1, AR, ARG1, CA6, CCNA2, CCNB1, CCND1, CCNE1, CCNE2, CDK1, CDK5R1, FABP7, FPR1, HSD17B1, HSD17B2, ISG20, KIF11, LCK, MCL1, MMP12, MMP9, MYLK, PIK3R1, RORA, STAT1, STS, TGM3, TOP1, TOP2A, XDH
Column: etm-31-04-13093.nxml-Table_I-Gene_name

Genes (6): AR, CCNA2, CCNB1, CCND1, CDK1, MMP9
Column: etm-31-04-13093.nxml-Table_II-Target_name

Genes (100): ABCB1, ABCC1, ABCG2, ACHE, ADORA1, ADORA2A, ADORA3, AKR1A1, AKR1B1, AKR1C1, AKR1C2, AKR1C3, AKR1C4, ALOX12, ALOX15, ALOX5, APEX1, APP, AR, ARG1, AVPR2, BACE1, BCHE, CA1, CA12, CA13, CA14, CA2, CA3, CA4, CA5A, CA6, CA7, CA9, CAMK2B, CBR1, CCNB3, CD38, CDK1, CDK5R1, CDK6, CXCR1, CYP19A1, CYP1A1, CYP1A2, CYP1B1, DAPK1, DRD4, EGFR, ESR1, ESR2, FLT3, GPR35, GRK6, GSK3B, HSD17B1, HSD17B2, HSP90AA1, HSP90B1, IKBKB, INSR, KDM4E, KIT, LCK, MAPT, MCL1, MET, MMP12, MMP13, MMP2, MMP3, MMP9, MPG, MPO, MYLK, NAE1, NOS2, NOX4, NTRK2, ODC1, OPRD1, OPRM1, PDE5A, PFKFB3, PIK3CG, PIK3R1, PIM1, PLA2G1B, PLA2G2A, PTGS2, PTPRS, PYGL, SLC22A12, SRC, TERT, TNKS, TOP1, TOP2A, TTR, XDH
Column: Supplementary_Data.xlsx-Table_SI-Table_SI_Wogonin_targets_from_various_databases

Genes (121): ABCD2, ADH5, ADK, AHCY, AKT1, ALDOA, APOA2, ARSA, BACE1, BAG1, BRAF, BST1, CASP1, CASP3, CBR1, CCL5, CCNA2, CCNT1, CD1A, CD209, CDK6, CFB, CHEK1, CLK1, CTSG, CYP21A2, DAPK1, DCK, DHFR, DPEP1, DPP4, EGFR, EPHB4, ERBB4, ESR1, FABP6, FABP7, FDPS, FGFR1, FOLH1, GALE, GMPR, GSK3B, GSTM1, GSTM2, GSTP1, GSTT2, HCK, HDAC8, HINT1, HK1, IL2, IMPA1, ISG20, JAK2, JAK3, KIF11, KIT, LCK, LCN2, MIF, MMP12, MMP13, MMP16, MMP2, MMP3, MMP7, MMP8, MMP9, NME2, NOS2, NOS3, NQO1, NR1H2, NR1H3, NR1H4, NR1I2, NR3C1, NR3C2, OAT, PAK6, PDE3B, PDE4B, PDE4D, PDE5A, PDK2, PDPK1, PIM1, PIMREG, PPARA, PPARG, PRG4, RAB5A, RAC1, RAF1, RAN, RARA, RARB, RARG, RORA, RXRA, RXRB, SERPINA1, SGPL1, SHBG, SPAG1, SRC, STAT1, STS, SULT1E1, TEK, TGFB2, TGM2, TGM3, THRB, TNK2, TPH1, TYRP1, VDR, XIAP, ZAP70
Column: Supplementary_Data.xlsx-Table_SI-Unnamed_1

Genes (78): ACE, ADAM10, ALOX12, ANPEP, APEX1, C5AR1, CACNA1B, CAMKK2, CAPN1, CDC25C, CDK1, CDK5, CFTR, CHKA, CHRM1, CHRM4, CHRM5, CHUK, CLK4, CSNK2B, CTSD, CYP3A4, DPP7, DPP9, DRD1, DUSP3, EIF2AK1, ERAP1, F13A1, FPR1, GABRA1, GBA2, GGPS1, GLRA1, GLS, GPBAR1, GPR55, GRK5, GUSB, HDAC8, HIF1A, HSD17B10, ITK, KAT6A, KCNA5, KEAP1, KLF5, LGALS3, MAOA, MDM4, METAP2, MIF, NFE2L2, NFKB1, NOX1, NQO2, NR1I2, NTRK3, PDE11A, PDGFRA, PIN1, PRCP, PSMB1, PTGER1, PTPN11, RORB, RPS6KA1, SERPINE1, SLC2A1, SLC6A5, STAT1, TDP1, TFPI, THRA, TOP2A, TRIM24, TTR, ZAP70
Column: Supplementary_Data.xlsx-Table_SI-Unnamed_2

Genes (63): ABCD2, ABCG2, ACVR1, AHR, AMY1A, CALM1, CBR1, CBS, CCNA2, CCNB1, CCND1, CCNE1, CCNE2, CCNH, CCNK, CCNO, CCNT1, CDC42BPB, CDK1, CDK13, CDK14, CDK15, CDK17, CDK18, CDK2, CDK5, CDK9, CDKL5, CELA1, CILK1, COMT, CREB1, CTSV, DCLK3, DMPK, ELAVL1, EPHA5, ESR2, GRK1, GRK6, GRK7, KCND3, KDM4E, LTK, MAK, NOX4, NQO1, NR4A2, PGF, PHKG1, PRKDC, PTPRS, SLC12A7, ST6GAL1, STK35, TERT, TNKS, TNKS2, TPMT, ULK2, VEGFA, VRK2, XDH
Column: Supplementary_Data.xlsx-Table_SI-Unnamed_3

Genes (318): ABCB1, ABCC1, ABCD2, ABCG2, ACE, ACHE, ACVR1, ADAM10, ADH5, ADK, ADORA1, ADORA2A, ADORA3, AHCY, AHR, AKR1A1, AKR1B1, AKR1C1, AKR1C2, AKR1C3, AKR1C4, AKT1, ALDOA, ALOX12, ALOX15, ALOX5, AMY1A, ANPEP, APEX1, APOA2, APP, AR, ARG1, ARSA, AVPR2, BACE1, BAG1, BCHE, BRAF, BST1, C5AR1, CA1, CA12, CA13, CA14, CA2, CA3, CA4, CA5A, CA6, CA7, CA9, CACNA1B, CALM1, CAMK2B, CAMKK2, CAPN1, CASP1, CASP3, CBR1, CBS, CCL5, CCNA2, CCNB1, CCNB3, CCND1, CCNE1, CCNE2, CCNH, CCNK, CCNO, CCNT1, CD1A, CD209, CD38, CDC25C, CDC42BPB, CDK1, CDK13, CDK14, CDK15, CDK17, CDK18, CDK2, CDK5, CDK5R1, CDK6, CDK9, CDKL5, CELA1, CFB, CFTR, CHEK1, CHKA, CHRM1, CHRM4, CHRM5, CHUK, CILK1, CLK1, CLK4, COMT, CREB1, CSNK2B, CTSD, CTSG, CTSV, CXCR1, CYP19A1, CYP1A1, CYP1A2, CYP1B1, CYP21A2, CYP3A4, DAPK1, DCK, DCLK3, DHFR, DMPK, DPEP1, DPP4, DPP7, DPP9, DRD1, DRD4, DUSP3, EGFR, EIF2AK1, ELAVL1, EPHA5, EPHB4, ERAP1, ERBB4, ESR1, ESR2, F13A1, FABP6, FABP7, FDPS, FGFR1, FLT3, FOLH1, FPR1, GABRA1, GALE, GBA2, GGPS1, GLRA1, GLS, GMPR, GPBAR1, GPR35, GPR55, GRK1, GRK5, GRK6, GRK7, GSK3B, GSTM1, GSTM2, GSTP1, GSTT2, GUSB, HCK, HDAC8, HIF1A, HINT1, HK1, HSD17B1, HSD17B10, HSD17B2, HSP90AA1, HSP90B1, IKBKB, IL2, IMPA1, INSR, ISG20, ITK, JAK2, JAK3, KAT6A, KCNA5, KCND3, KDM4E, KEAP1, KIF11, KIT, KLF5, LCK, LCN2, LGALS3, LTK, MAK, MAOA, MAPT, MCL1, MDM4, MET, METAP2, MIF, MMP12, MMP13, MMP16, MMP2, MMP3, MMP7, MMP8, MMP9, MPG, MPO, MYLK, NAE1, NFE2L2, NFKB1, NME2, NOS2, NOS3, NOX1, NOX4, NQO1, NQO2, NR1H2, NR1H3, NR1H4, NR1I2, NR3C1, NR3C2, NR4A2, NTRK2, NTRK3, OAT, ODC1, OPRD1, OPRM1, PAK6, PDE11A, PDE3B, PDE4B, PDE4D, PDE5A, PDGFRA, PDK2, PDPK1, PFKFB3, PGF, PHKG1, PIK3CG, PIK3R1, PIM1, PIMREG, PIN1, PLA2G1B, PLA2G2A, PPARA, PPARG, PRCP, PRG4, PRKDC, PSMB1, PTGER1, PTGS2, PTPN11, PTPRS, PYGL, RAB5A, RAC1, RAF1, RAN, RARA, RARB, RARG, RORA, RORB, RPS6KA1, RXRA, RXRB, SERPINA1, SERPINE1, SGPL1, SHBG, SLC12A7, SLC22A12, SLC2A1, SLC6A5, SPAG1, SRC, ST6GAL1, STAT1, STK35, STS, SULT1E1, TDP1, TEK, TERT, TFPI, TGFB2, TGM2, TGM3, THRA, THRB, TNK2, TNKS, TNKS2, TOP1, TOP2A, TPH1, TPMT, TRIM24, TTR, TYRP1, ULK2, VDR, VEGFA, VRK2, XDH, XIAP, ZAP70
Column: Supplementary_Data.xlsx-Table_SI-Unnamed_4

Paper: PMC12902820
